Paper: PMC7692329
Gene lists read by software from the paper's tables and supplementary files (Rummagene). Names were converted to human gene symbols, whatever the organism studied; row order is not kept.

Column: pharmaceutics-12-01036.nxml--CYPs
Caption: mixed inhibition with Ki values of 16.9 μM and 6.7 μM, respectively (Figure 2A,C, **Table 2**)  Summary of mode of inhibition and inhibition constant (Ki) of AB-PINACA on CYPs and transportersCYP2C8CYP2C9CYP2C19CYP3A4OCT1OAT3
Genes (8): CYP1A2, CYP2A6, CYP2B6, CYP2C19, CYP2C8, CYP2C9, CYP2D6, CYP3A4

Column: pharmaceutics-12-01036.nxml--CYPs_and_Transporters
Genes (5): CYP2C19, CYP2C8, CYP2C9, CYP3A4, SLC22A8
